Source: Rummagene, which extracts columns of genes from supplementary tables. Genes are given as human symbols even where the study used another organism, and not in the table's order.

Genes (5): GRTP1 SLC9D1 DCUN1D2 ADPRHL1 TFDP1
Column: 1471-2350-14-70.nxml--Gene

Paper: PMC3722009
